Paper: PMC10321094 (part 15 of 15)
Gene lists read by software from the paper's tables and supplementary files (Rummagene). Names were converted to human gene symbols, whatever the organism studied; row order is not kept.

Column: final_pnc_supptables_bhad142.xlsx-Table_S14-Unnamed_252
Caption: HumanHap550 Genotyping BeadChip v1.1, Illumina HumanHap550 Genotyping BeadChip v3, and the Affymetrix AxiomExpress platform (**Supplementary Table 1**)  Click here for additional data file
Genes (89): MYD88, COASY, PLEKHG2, FLVCR2, EFTUD2, MTR, ACP1, GARRE1, POMT1, GMNN, LYRM7, KIF1A, PRDM16, ARNT2, MYL12B, GBA1, RAB31, GABRA1, PINK1, FTH1, XK, MVK, ARL14EP, OPA1, PPARGC1A, POLR3B, NIPSNAP3A, WNK1, KLHL15, SMIM18, CMTM6, CNTNAP2, AP3B2, ANKRD40, NUS1, GCDH, SH3BGRL, H2BC21, ANKRD11, IFT172, ARSA, ATP1A3, DPM1, HCN1, PIK3R5, CTNNA2, SETBP1, GRIP1, CD40, IRAK1BP1, DPM2, SPTBN4, BGN, UFM1, MAP3K20, SLC6A8, DAG1, CTCF, CBLB, CYFIP2, KDM1A, CDC42, HADHA, TBC1D23, RAB3GAP1, WDR19, ZBTB21, ARVCF, NOTCH1, TCTN2, NEFL, ASNS, FHL1, EIF2B3, TET2, SORL1, CACNA1B, HSPA5, HMGN5, SETX, KMT2D, DCC, MTFMT, MLH3, ATP8A2, TCTN3, MAPK1IP1L, POLR3A, NDUFA2

Column: final_pnc_supptables_bhad142.xlsx-Table_S14-Unnamed_253
Caption: HumanHap550 Genotyping BeadChip v1.1, Illumina HumanHap550 Genotyping BeadChip v3, and the Affymetrix AxiomExpress platform (**Supplementary Table 1**)  Click here for additional data file
Genes (86): RSPO2, PHACTR1, FGF14, SFXN4, NDUFV2, HSPB1, TYW5, ZMYM5, SEMA3E, HNRNPD, GRM3, TMEM107, NADK2, NTRK2, SPRN, POMT1, SLC25A12, ARL3, GRIN2D, HADHB, NR2F2, OGFRL1, RAI1, B9D1, RAP1B, RUBCN, GABRB2, SALL1, GBE1, NDUFS3, ASNS, SLC6A1, ZNF423, SLC46A1, MYO5A, G3BP2, IGF1R, PDE10A, HTT, OPHN1, BUB1, TMEM106B, IL12A, RNASET2, ZNF513, YME1L1, SLC2A1, CD59, TBCK, CNPY3, TIMM50, CCDC88A, ENY2, CCDC88C, AFG3L2, ITCH, CTNNB1, KDM5B, MAPRE1, GBA1, CDC42BPA, GNG5, MYD88, SPG11, ARG1, KLF13, NLGN2, ZIC2, NDUFS2, PAX6, VPS35, SLC6A8, NEK1, SOD1, SNCAIP, NDUFAF4, BCS1L, SLC16A1, ANLN, STAMBP, ATP1A3, SLC4A4, PNRC2, NKX6-2, TNFRSF11A, TCP1

Column: final_pnc_supptables_bhad142.xlsx-Table_S14-Unnamed_254
Caption: HumanHap550 Genotyping BeadChip v1.1, Illumina HumanHap550 Genotyping BeadChip v3, and the Affymetrix AxiomExpress platform (**Supplementary Table 1**)  Click here for additional data file
Genes (85): KIF7, CCDC88A, ROR2, IQSEC2, GCH1, KIF26B, PCNT, SLC6A1, SOX10, GRM5, ATM, SASS6, TRAPPC2L, PPP3CA, DDOST, MGME1, KANSL1, TOP3A, ZNF557, HNRNPA2B1, COLGALT1, COXFA4, MECR, BMPR1A, TMEM240, NDUFA9, TBCK, MRPS34, DDB2, GOT1, CD24, BDNF, VAMP1, SPTAN1, IFRD1, CDH10, STT3B, SON, SELENOI, RBP1, SLC25A37, KIF1C, SETBP1, ANP32B, ATP6V1A, GATAD2A, HSPD1, FAM110B, CEP164, RNASEH1, WDR11, NFASC, SOAT1, LYRM7, NTPCR, SYNGAP1, AP4B1, IBA57, SRRM4, TPK1, SPATA7, SPAST, MTHFS, CNTNAP2, CACNA1D, AUH, INPP5K, PARP14, STIL, MBIP, BBS1, EIF2B2, DLL3, NT5C2, CD81, ACTB, TRAK1, TMEM258, SAMHD1, SLC6A9, RERE, HNRNPH1, STS, TMEM107, SNCA

Column: final_pnc_supptables_bhad142.xlsx-Table_S14-Unnamed_255
Caption: HumanHap550 Genotyping BeadChip v1.1, Illumina HumanHap550 Genotyping BeadChip v3, and the Affymetrix AxiomExpress platform (**Supplementary Table 1**)  Click here for additional data file
Genes (91): AHI1, MRPL32, GPSM2, NDUFA10, HESX1, HSPE1, FUS, BLM, GBE1, FAM135B, IFT140, ANP32E, XPA, TPK1, PRPS1, CDC42EP3, SNRPN, APOE, SLC2A3, RTEL1, PACS1, PPP6C, GSTM3, IER2, HNRNPC, DPM1, RNASEH1, DBH, ANOS1, ARSA, GABRA3, KLF13, GJB1, DHX30, PRNP, PNPO, TRAPPC12, ASPA, MPLKIP, MED25, SOX10, EBP, CD9, IDUA, SLC6A8, CYP27A1, CDK5RAP2, ATP6V0A2, CACNA1E, TMOD2, GCK, MEF2A, ORC1, GABRB2, KIF1C, SNAI2, RPL36AL, PPP2CA, GCDH, SRR, ATP7B, ALDH18A1, RAB18, KBTBD2, STX16, RNF113A, SPAG9, ARVCF, POLE4, CDH13, BUB1B, KCNT2, PAFAH1B1, IL12A, VPS11, PARP9, NBPF15, BCL6, LNPK, CDK5, SRI, LINGO1, FLCN, NADK2, NDUFV1, TBC1D23, COQ10B, DDR2, ADAMTS9, SLC16A2, STIL
